Paper: PMC6743626
Gene lists read by software from the paper's tables and supplementary files (Rummagene). Names were converted to human gene symbols, whatever the organism studied; row order is not kept.

Column: cbm-16-3-462.nxml--SOX
Caption: **Table 1**  Abnormal expression of SOX genes and their potential clinical implications in gynecological cancersSOX1SOX2SOX7SOX11SOX4SOX8 and SOX17SOX9SOX17
Genes (7): SOX1, SOX11, SOX17, SOX2, SOX4, SOX7, SOX9
